Gene lists read by software from the paper's tables and supplementary files (Rummagene). Names were converted to human gene symbols, whatever the organism studied; row order is not kept.

Genes (7): DGAT1, DGAT2, FABP1, FABP2, MGAT2, SLC27A4, VAMP7
Column: v1.xml-Table-Proteintype

Paper: PMC3319358
